Paper: PMC12512009
Source: Rummagene, which extracts columns of genes from supplementary tables. Genes are given as human symbols even where the study used another organism, and not in the table's order.

Column: Supplementary_Data2.pdf-0-Gene
Genes (18): CDH1, XBP1, TWIST1, ZEB1, CXCL8, ZEB2, SNAI2, CXCR1, EIF2AK3, CDH2, ERN1, ATF6, ATF4, GAPDH, TWIST2, SNAI1, FN1, CXCR2

Column: Supplementary_Data2.pdf-3-Antibody
Genes (11): CXCR1, SMAD2, SMAD3, ERN1, STAT3, ATF6, EIF2AK3, ZEB1, AKT1, CXCR2, ATF4
